Paper: PMC9999522
Gene lists read by software from the paper's tables and supplementary files (Rummagene). Names were converted to human gene symbols, whatever the organism studied; row order is not kept.

Column: 12933_2023_1787_MOESM1_ESM.docx-0-Mapped_gene
Caption: There were 8 GWAS studies on DM in East Asians [**1**]  Additional file 1: Table S1. Information of the top 95 significant DM genetic markers. Table S2. Genotype distributions of 44 DM SNPs in CP-positive and -negative subjects
Genes (33): ABCC8, ANK1, ARAP1, ATXN7, AUTS2, CCDC9B, CDKAL1, CTBP1, DGKB, FTO, GCKR, GLIS3, GLP1R, GP2, GPSM1, GRM8, HHEX, HMG20A, HNF1B, HNF4A, IGF2BP2, KCNQ1, PAX4, PIM3, RNF6, SINHCAF, SLC16A11, SLC30A8, SMIM29, TCF7L2, TNKS2, UBE2E2, ZMIZ1
